Paper: PMC4159338
Source: Rummagene, which extracts columns of genes from supplementary tables. Genes are given as human symbols even where the study used another organism, and not in the table's order.

Column: pone.0107461.s005.docx-0-Unnamed_0
Caption: **Table S2**  Previously published associated variations used to calculate the genetic risk score. (DOCX)  Click here for additional data file
Genes (6): APOE, CFB, ARMS2, CFH, C3, PLA2G12A
